Paper: PMC3865582
Source: Rummagene, which extracts columns of genes from supplementary tables. Genes are given as human symbols even where the study used another organism, and not in the table's order.

Column: mgg30001-0155-SD2.docx-0-Gene
Caption: The 12 rare or novel segregating variants identified within linked loci are shown in **Table S1**
Genes (12): ST7 SLC25A23 OTOF APOB PCARE GCKR GPRIN3 SLC30A6 CACNA2D4 MADCAM1 SLC4A1AP SLC6A12
